Source: Rummagene, which extracts columns of genes from supplementary tables. Genes are given as human symbols even where the study used another organism, and not in the table's order.

Genes (818): NUSAP1 OMG HBB TNFAIP6 FBXO9 CCDC24 MYBL2 PHC2 NETO2 CLSPN ADGRE1 NFKBIZ CCDC71L RRAS GTSE1 ETV7 ITGA2B LCN2 CDKN3 PDIA3 RHOBTB3 EIF4G1 SLC26A4 VMP1 NFE2 GYPA MLKL DERL3 IKZF4 CD180 LILRA4 RBM47 FAXDC2 PF4V1 NBN SLC1A3 CGAS AHR UBE2J1 CPEB4 MUC1 PTGIR NID1 YBX3 ANO5 LDLRAD3 ICAM1 IQCE CLIP1 CDK2AP2 ALDH1A2 MCTP2 PDK4 IMPA2 KMO FCGR1A RPA4 AGPAT2 PRDX3 CHST15 CENPN IL12A LILRA1 SIGLEC10 DOCK1 KIF23 DNAJB11 B4GALT5 CD9 BATF CKAP2L GSR CHAF1A KIFC3 IFI27 BATF3 RHBDF2 EBNA1BP2 CSF2RB ESCO2 ARHGAP29 CTDSPL ADGRG3 PSME2 FBXO5 DYSF PPP4C IL2RA CYFIP1 PTBP1 FUT4 PSMD12 TMT1B CEBPG H4C9 WDR41 NDUFB3 GINS2 CLU LDHA CETP SPATA6 PTGER2 PTPN2 SPC25 CCNB1 SLC25A37 SRD5A1 HP MKI67 ADM2 SEC24D NARF PTPN1 TDRD9 FCRL4 CYP19A1 HCK SLC39A4 C11orf24 NECTIN2 HDGFL3 MAFG MPIG6B ACADVL UBE2D1 MYO7B GK ARHGEF10 GMNN ANXA3 TREML1 CLEC1B METTL1 PRDX4 GOLIM4 CARD16 TOP2A PHTF1 LUZP1 PGD IRS1 FGFRL1 CXCL3 MTHFD2 NUCB1 PGGHG CENPU HJURP LRRTM2 EIF2S2 HELZ2 ABCA1 KSR1 TMEM45A NPL TUBA1C GPR84 FSD1L ORC6 RRBP1 ZNRF1 SKA1 LGALS3 SLC39A1 NR6A1 ABLIM3 TMED1 RNF144B LPCAT3 XK TK1 H2BC11 LRRK2 C17orf58 PKHD1L1 ITSN1 CCL3 CDC25A SLC2A6 MRAS MAP3K6 TMA16 ARHGEF40 ACOX2 NOTCH1 BCL2L14 CEP112 GTF3C6 CLIP4 PLOD3 SLC7A5 HPGD PDIA6 STAB1 ISG20 DDAH2 FNDC3B MMP8 SLC31A2 NEXN USP49 CD63 GNG11 RNASE1 JPT1 KNSTRN WARS1 ANXA2 SEPTIN10 IFITM3 SMPDL3A E2F8 ITGA7 LRRC25 HAS2 LRRN2 KCNE1 PLXNA2 ERP44 NLN LIMK2 NCAPG S100A12 CIC FMNL2 RAB31 MAP3K11 PIM1 RALB BST2 HK3 RCAN1 THAP2 KLHDC7B YWHAG FGR SPCS2 PBX4 LMO2 BCL2L12 ANKRD22 SEC14L1 FAM114A1 DOCK4 CLMN SKA3 HPRT1 TNS1 ANKDD1A SORT1 POLE2 CACFD1 NUF2 TMEM176B DNAAF1 FRMD3 SQLE SLC25A20 MAPKAPK2 TPX2 GPR153 KIAA0930 TICAM1 CLEC6A SLC4A1 KREMEN1 KCNJ2 PIM2 PTGES MCM10 LRRC59 UCK2 NFKBIA TAGLN ACP3 MBD2 DNAJC25 GNS CTSL CDC25C DSE LMOD3 PBK PYCR1 SLC25A24 ARID5B MPDU1 F13A1 TFPI LOXL3 LPCAT2 LILRA5 VWA5A SFMBT2 SRI ESPL1 TOR4A RPP40 CFAP43 MVP FABP5 RCAN2 MAN1A1 SLC12A9 CDADC1 DEPDC1 GUCY1B1 SYN1 TRIM58 TTF2 MPP3 HLX RNF149 TRNP1 INTS10 COX17 INO80C CCDC88A SPTLC2 GYG1 MYC NDST1 VCP APOO SLC27A2 BCAT1 PRDM1 PPIB NFE2L1 DTL P2RX7 ELOVL7 CHAC2 PLSCR1 CNP SEC61G PPBP PSTPIP2 SLC7A1 SPATS2L KIF15 FN1 LILRB1 TBC1D12 MTCL1 LDLR SELP LTBP1 MYOF UBALD2 DENND3 GGH PAPLN PDIA4 DHCR24 KDELR2 C1QC PPM1N IL31RA CXorf58 SRGAP1 TNFRSF10C STX11 EVI5 TSLIG3A MYBPC3 SLC12A8 KNL1 HSCB WDFY3 MARCO PIM3 ATOX1 FLOT1 GZMB RRM2 HAL SLCO4A1 PF4 ETFDH PCTP SH3GLB1 DTX3L TRIM25 ST6GALNAC1 LILRB4 RNASE2 PDGFA STON2 PLIN3 RBM45 PTX3 CDC42EP2 VPS9D1 FFAR3 AQP9 H2BC5 BCL2A1 RUNDC3B SEC11C TMEM165 BMP8B UBASH3B SSH2 LILRA6 HRH2 CDC42BPA CA1 TP53INP1 HDX ANKRD28 LGALS1 SNX10 UBXN8 LYPLA1 SLC38A5 HMOX1 TNIP2 SCN9A CDKN2D TLR8 E2F2 KYNU HSBP1 VIM MILR1 IGF2BP3 SLAMF7 NTAQ1 AURKB EGF USB1 MYO7A UGGT2 KIF14 TP53I3 LTF LAG3 CH25H HYOU1 NCAPH SAPCD2 GAR1 ATOSB SEC61B EBI3 NINJ1 CCR9 H2AC6 STX12 CDC45 GRINA ATP6AP1 RNF207 SH3BP5 MTARC1 LILRB2 MYL9 TLR1 C2 PRKAR2B MS4A4A KIF4A SELENOS RAB13 CEP55 PRKCD UCHL3 BUB1 BCL2L1 PSAT1 ETS2 OSCAR KLHL2 IL21 CD163 DICER1 MZB1 LIPM UQCRQ SPHK1 SLC39A8 FKBP5 UFD1 EHD4 GINS3 EXO1 TXNL1 IFITM10 FLT1 IFNGR2 MCMBP RFX2 TXNDC17 IL6 TMEM176A RAD51AP1 FPR2 PGS1 GPR37L1 NECTIN1 ACER3 PARP9 FLVCR2 HIP1 TMED5 MFSD1 SPTSSA SLC11A2 IL15RA ACSL1 GATA1 TBK1 NUDT16 SLC28A3 GBP1 ENTPD1 PCBD1 MTSS1 GNE NACC2 TUBG1 SLC36A1 DRC4 MANF ACP2 POMP PDLIM7 PCLAF MSRB1 ADGRE2 RAPGEF2 VASP P2RY1 P2RY13 NUS1 GNG5 HAPLN3 DMXL2 ACAN FKBP11 MAD2L2 PSEN2 SLC25A39 MGAT2 FAM20C RHOQ CLIC4 CENPE C19orf38 CMTM5 HMGB3 NOP16 CYSTM1 TCIRG1 NCF1 TPCN2 C1QB ADTRP TLNRD1 RNASE3 SPCS3 SNX18 CFLAR SPPL2A UGP2 PPRC1 STK3 NMI ETV6 SMOX MGLL DOK3 CASP7 GRB14 STXBP2 TMEM150B CDCA3 FBXO43 CLPTM1L RB1 COL24A1 CDC6 HERC5 CLEC4E ANXA5 SYNGR2 CHEK1 NAIP ATP13A1 NT5DC2 S100A11 GLUL GPR137 C1QA TLR2 ARHGAP11A IRF7 NBEAL2 TMEM51 MT1G CHST2 HBG2 CRELD2 TMEM70 P2RX1 IMPDH1 PRDX1 NEK2 FAS CTBS ASAP3 MARCKS P4HA2 DTNBP1 GUK1 TIMM8B PES1 DDX21 ACAA2 SLC22A15 MAPKAPK3 TTC7B SIL1 PLXNC1 SUCNR1 LTBR C1GALT1C1 BCL6 STIL IFNGR1 RAB32 ARHGDIA ACOD1 ASPM H2BC4 SPI1 CASP5 CISD2 MARCHF2 SH3PXD2B KCNJ14 RCN1 MYDGF REXO2 ATP2A2 CDCA5 CENPW CDCA2 ETFA RGS18 SMAD1 KCNN3 ST6GALNAC3 PLBD1 PIK3AP1 FAM184A TSPO TEC IL10RB ANKS1A ALCAM TNIP3 CREG1 BASP1 CDK1 PDIA5 ALOX5 IKBIP ARPC5L CEACAM3 MROH6 SKAP2 SLC9A8 GMPPA BAZ1A TMED3 CTSD NT5DC4 RAB10 VDR TXN LPL CEACAM4 ELMO2 RGL1 BUB1B MT2A SLC2A5 BRCA2 SBNO2 GALE MTHFD1L TXNDC15 AK4 GCH1 DGAT2 RIPOR3 BIRC5 SH3BP2 PTTG1 CBFA2T3 S100A9 UAP1L1 GPRIN3 DRAM1 DUSP3 BCL3 FKBP2 GSTO1 YIPF1 CASP3 IFI16 LPAR1 LONRF1 LY96 RRP12 TRIB1 NOP10 S100P TMPO OSTC TRPM2 SHCBP1 LACC1 POLQ GCA TXNDC11 CMTM8 VDAC1 PLAGL2 XRN2 DLC1 PDK1 FFAR2 TCF7L2 SPARC KLF5 CYBB NLRC4 ZNF281 JAK3 CPT1A FAM20A NIBAN2 TLE1 P4HB AGFG1 HAMP PSMG1 ADM LRP8 ENPP2 DEPDC1B MARCHF1 MPP1 GNB4 IRAK3 CMTM6 LACTB VNN1 S100A8 MSH4 RIN2 UCHL1 FAM89A FURIN MIIP LAMP5 SNX9 SURF4 LYN C4orf46 GLT1D1 HYCC1 UGCG FBXO6 CEBPB NDUFV2 HSP90B1 DIAPH3 MAP3K8 SLC29A1 CKAP4 KDSR CD58 PPP1R17 ELL2 DIAPH2 YWHAH B4GALT2 CSTB HDLBP NFKB2 CYB5R2 CA2 STOM MET RBBP8 TAF4B TYMP MERTK SLPI TTLL7 ITPRIPL2 XBP1 SCARB2 EHBP1L1 ADAMTSL4 SMAP2 TNIP1 SLC1A5 SDF2L1 DLGAP5 SERPINB1 ANLN HMMR
Column: 12879_2025_11957_MOESM1_ESM.xlsx-S6d_genes-Unnamed_1

Genes (827): BUB1 TPX2 SYN1 S100A9 CYP19A1 C11orf24 RCAN2 CEACAM4 P2RX1 KIFC3 VIM MSRB1 RNASE1 HAL DLC1 GALE IL10RB IKBIP CEP55 IGF2BP3 WDR41 CKAP2L YWHAH SMAD1 HERC5 LILRB1 TUBG1 ANKDD1A GMNN MANF MTHFD2 CLU KLF5 B4GALT2 LPAR1 TMEM51 PTGIR LMO2 CD58 CCR9 ADGRE2 EIF4G1 SPTLC2 RGL1 KCNE1 CYBB TK1 CTSD S100A12 TMEM70 ESPL1 MBD2 CA2 STX12 SLC28A3 MARCHF1 THAP2 UBE2D1 PBK P4HA2 IRS1 AHR LAMP5 CSTB SPATS2L MAPKAPK2 OSCAR GATA1 ARID5B SH3BP2 PTPN1 LIMK2 SELENOS DNAJB11 COX17 DTX3L CEACAM3 ATOX1 ZNF281 NEXN MERTK WDFY3 SNX9 CMTM6 NMI GPR137 GOLIM4 KNL1 DOCK4 ATP2A2 TOR4A NECTIN2 SYNGR2 GYG1 CTSL MT-ND4 ACAA2 MT-ND2 MKI67 NFKBIZ FLT1 LDLR LRRN2 ATP6AP1 CXCL3 CPEB4 HDGFL3 TNFRSF10C H2BC5 TAF4B PPBP HSBP1 MT-ND5 NR6A1 IMPDH1 ADTRP INTS10 JAK3 CDC25A MGLL NOP16 CYSTM1 PCBD1 PHC2 STK3 NAIP LDHA PDIA3 PF4V1 TRIM58 RFX2 SORT1 FNDC3B RNF144B PPM1N PHTF1 PAPLN ADM LUZP1 ANLN PPP4C BAZ1A RAD51AP1 TXNDC17 FBXO43 SH3PXD2B GMPPA ADAMTSL4 ZNRF1 SLC31A2 USP49 SLC25A39 UGP2 ANXA2 MPDU1 NOP10 SLC4A1 ORC6 INO80C ITPRIPL2 NBN S100A8 PPIB NLRC4 LY96 YBX3 STXBP2 MPP3 TNFAIP6 FKBP11 UBALD2 TICAM1 PIK3AP1 HLX SURF4 PRDX3 SLPI CD9 TNS1 PLXNA2 C1QC TXNDC11 P2RY13 NDUFV2 PSEN2 DEPDC1B GUCY1B1 EIF2S2 YIPF1 ACER3 SRGAP1 SFMBT2 CIC TEC RNASE3 DYSF TTLL7 MAN1A1 MRAS SKA3 ETV7 CH25H SIGLEC10 PPRC1 MT2A ANKRD28 SQLE RRBP1 SEC14L1 HMOX1 C1QA CEBPG TMEM150B H2BC11 C1QB STOM FAXDC2 CREG1 LTF PTPN2 BCL2A1 MARCHF2 PDK1 PSME2 KIF15 PGS1 TFPI ANKS1A HAPLN3 HDLBP CCNB1 LPCAT2 RBM47 SOD2 RALB EHBP1L1 PRDM1 TNIP3 LILRB2 CHAF1A SNX18 CLIP4 ACADVL TDRD9 KREMEN1 VASP METTL1 EHD4 ST6GALNAC3 VDAC1 CLEC6A ANXA5 RIN2 FLOT1 LILRB4 C1GALT1C1 TCIRG1 FBXO6 KNSTRN E2F8 PSMD12 CA1 ADGRE1 ETS2 CDCA3 BCL2L14 HPGD NEK2 CFAP43 CD63 ARHGAP29 C19orf38 RAPGEF2 ERP44 HJURP GNB4 MAP3K6 SBNO2 TBC1D12 SH3GLB1 MT-ATP6 MSH4 AGFG1 RHOQ GCH1 GBP1 CLIC4 CLMN RHBDF2 BUB1B CENPN MYL9 RNASE2 SLC12A9 ETFA CYB5R2 CEBPB TPCN2 SNX10 KMO HIP1 SLC26A4 DENND3 CDKN2D PTBP1 RCAN1 PBX4 UFD1 SCN9A IFITM10 TOP2A ACOD1 HYOU1 PDLIM7 CCDC88A FGFRL1 HSCB PKHD1L1 BATF PIM1 LTBR MYO7A VWA5A MLKL ELMO2 RRM2 DRC4 SRD5A1 IFITM3 SEC24D RNF149 ANO5 MYC SPARC FAM114A1 SPATA6 MAFG NUDT16 PIM2 PLBD1 TTF2 VPS9D1 LILRA4 CENPE CBFA2T3 LTBP1 CDKN3 CDC42EP2 DDX21 SPHK1 EBI3 SCARB2 CCL3 SLC36A1 SSH2 STIL FURIN XK LGALS1 FAM184A IFI16 GLT1D1 ACP3 LILRA6 P2RX7 PSAT1 MARCO PGGHG RAB31 GZMB PTTG1 TMED5 BRCA2 MTARC1 VMP1 PARP9 CHST15 BST2 BMP8B ISG20 ELL2 MTHFD1L TP53I3 PDIA4 KIF23 TNIP1 MT1G KCNJ2 PLIN3 FRMD3 CDC45 NCAPH KYNU FKBP5 AQP9 ESCO2 IL2RA RPP40 PRKCD RAB32 ASAP3 NCAPG CISD2 RAB13 CEP112 AK4 ANKRD22 FUT4 GLUL SLC9A8 RAB10 SLC7A5 CMTM5 CTBS DDAH2 HAMP SH3BP5 SLC25A20 TMPO WARS1 VNN1 IL21 TP53INP1 ENPP2 NINJ1 SLCO4A1 TMEM45A LACTB KLHDC7B MET CHAC2 UBXN8 NBEAL2 C2 IFNGR1 GGH SPC25 SLC7A1 POLQ MT-ND6 ST6GALNAC1 SKA1 PLSCR1 SUCNR1 LMOD3 AURKB PES1 CXorf58 STX11 UBE2J1 GPR84 TLR1 MUC1 COL24A1 NDUFB3 MAD2L2 HBB TUBA1C FFAR2 TMT1B ITGA2B HYCC1 UCHL1 GNS GPR153 EVI5 CMTM8 GRINA PSTPIP2 SPCS2 RB1 LDLRAD3 TBK1 H4C9 ETV6 GK CDK1 RBBP8 APOO FCGR1A RBM45 PTGER2 CKAP4 CLEC1B MYO7B ALOX5 GYPA P4HB MAP3K8 PLXNC1 MCTP2 IFNGR2 TREML1 TMEM176A MT-ND1 TRNP1 UGCG SPCS3 CFLAR GRB14 YWHAG CPT1A SLC29A1 CNP HAS2 PRDX4 FPR2 BCAT1 NFKB2 MIIP PGD FN1 ATP13A1 ACOX2 TTC7B SLC25A37 MYBL2 HBG2 SLC38A5 DTNBP1 PDIA6 SLC27A2 CLSPN CACFD1 BCL6 USB1 FCRL4 NFKBIA PRKAR2B HSP90B1 VCP RHOBTB3 XRN2 PCTP LYN NOTCH1 CD163 MARCKS TLR8 RRP12 MYDGF NCF1 HMGB3 MFSD1 MGAT2 ARHGEF10 LCN2 GUK1 CDCA5 DICER1 SLC12A8 NUF2 GINS3 CSF2RB LACC1 SLC39A4 ICAM1 DOCK1 TLNRD1 SPI1 MPP1 PIM3 KDELR2 DIAPH2 SIL1 OSTC ASPM LRRC25 GNG11 TLR2 CHST2 VDR RIPOR3 NT5DC4 CENPU NPL SEC61G GTSE1 CGAS TRPM2 GINS2 FAS RCN1 PPP1R17 IL15RA NID1 CDC6 SHCBP1 S100P MROH6 MILR1 SLC1A5 PF4 SLC2A6 CARD16 SLC2A5 IQCE SLC25A24 PDK4 FAM89A HCK FFAR3 BCL2L1 MMP8 CYFIP1 SKAP2 H2BC4 CLPTM1L EGF TIMM8B PTX3 MYOF FABP5 BATF3 LRRK2 LILRA1 LGALS3 CD180 UAP1L1 ACSL1 NIBAN2 UGGT2 SAPCD2 GPRIN3 ABCA1 KIF4A LPCAT3 FGR SEC61B DSE C17orf58 MCMBP ATOSB MAPKAPK3 PCLAF GPR37L1 JPT1 TRIB1 P2RY1 MYBPC3 NT5DC2 MAP3K11 CENPW MT-ND4L NDST1 LONRF1 HELZ2 ADGRG3 SEPTIN10 LYPLA1 CASP3 IKZF4 NETO2 BCL3 CCDC71L ARHGDIA AGPAT2 ITGA7 HP TNIP2 GCA SDF2L1 FAM20C IMPA2 CETP HRH2 TRIM25 FSD1L ADM2 SMOX TXNL1 FMNL2 BASP1 DLGAP5 STON2 TCF7L2 TMEM176B CCDC24 ITSN1 TMED3 CDK2AP2 S100A11 F13A1 FLVCR2 MZB1 TSPO PSMG1 SMPDL3A BIRC5 IFI27 RRAS MCM10 H2AC6 POMP DNAAF1 SLC39A1 EXO1 RGS18 IL31RA SLC1A3 NLN ACP2 PTGES SMAP2 B4GALT5 DNAJC25 CDC25C FKBP2 IL12A RPA4 PDGFA DEPDC1 UCK2 CASP7 KIAA0930 POLE2 TLE1 GSR GNG5 LPL GSTO1 FBXO9 SLAMF7 DMXL2 LILRA5 KLHL2 KCNJ14 MPIG6B IL6 ARHGAP11A MTSS1 XBP1 SEC11C UBASH3B IRF7 ENTPD1 CASP5 C4orf46 E2F2 GAR1 NUSAP1 LRRC59 CTDSPL LIPM NFE2L1 ARPC5L SERPINB1 PLOD3 FBXO5 SLC22A15 KSR1 TMA16 CRELD2 NARF TXN SRI HMMR CDC42BPA GTF3C6 LOXL3 DHCR24 SLC39A8 EBNA1BP2 DIAPH3 PRDX1 HPRT1 CDCA2 STAB1 REXO2 PLAGL2 DRAM1 RNF207 TYMP KCNN3 CDADC1 ANXA3 IRAK3 DGAT2 ARHGEF40 MS4A4A HK3 CLEC4E MVP KIF14 ELOVL7 ABLIM3 NACC2 NFE2 DTL SPPL2A DERL3 ALCAM CLIP1 DOK3 PDIA5 TAGLN KDSR NUS1 SLC11A2 HDX TXNDC15 SELP PYCR1 FAM20A CHEK1 NECTIN1 MTCL1 LAG3 LRP8 LRRTM2 OMG NTAQ1 ACAN SPTSSA DUSP3 RUNDC3B MT-CO2 GNE UCHL3 NUCB1 TMEM165 TMED1 BCL2L12 ALDH1A2 UQCRQ ETFDH TSLIG3A
Column: 12879_2025_11957_MOESM1_ESM.xlsx-S6d_genes-Unnamed_2

Genes (638): KIF22 KAT6B CRKL OCIAD2 AAK1 UTS2 NLRP1 YPEL5 ZNF14 EPB41 ST18 MLLT3 NSG1 SPTBN1 RASSF3 S1PR1 SUPT3H CD3E KDM3A GPC3 NEFL MACROD2 C11orf65 CD1C SMYD3 CHMP7 MIDEAS KIF21A PHLDB2 CREB1 CRY1 LRRC8D PBXIP1 TRERF1 SLC7A6 RNASEL CD52 PYHIN1 TENM1 KLHL22 NRCAM NDRG3 MT1F CDC14B TSNAX ALDOC ZNF616 MORN3 SLA2 SH2D1A GCNT4 ARL4C PRMT2 SPNS3 CD8B SAMD3 CXCR4 B3GNT7 TNRC6C KRT2 QARS1 ADD3 MLLT6 ZNF721 TRAP1 STAT5B ZNF420 DSC1 ZNF266 PUM1 CRLF3 ZNF8 TET1 ZC3H6 EFHC2 TSEN54 BCL2 CALM1 UCP2 HYKK PIGL CMKLR1 KIAA0319L CD40LG GPRASP1 VAMP2 TESPA1 MACF1 SH3YL1 ARHGAP10 CTDSPL2 SFI1 JAK1 LIMA1 DZIP3 AQP3 DPP4 CACNA2D3 GIPR DBP MAML2 PRSS23 LRBA IFT172 LRP6 CD5 USP53 PTP4A1 LRRN3 RGS10 TMEM131L MFHAS1 NKD1 RNF125 PHLDB1 TMEM245 PCSK5 CD4 FHIT NDRG2 EPHA4 ARHGAP9 BCAS3 SEPTIN6 KLF3 FYB1 KLF12 AMY2B SMYD4 RETREG1 ITGA4 ACCS MFGE8 PLXDC1 UBASH3A CD200R1 SORL1 ZMYM3 ITGB7 ZMYM1 COL19A1 CASP8AP2 TC2N CLNK DPH6 LYPD3 SMAD7 CAT ERBB2 TMEM52B CFAP20 ID3 KRT73 BIN2 ZNF827 JOSD1 BTN3A3 FGF9 NCALD ELAPOR1 GATA3 EEIG1 HPCAL4 TASP1 LEPROTL1 SCML4 ADHFE1 ZNF91 LIX1L CCDC141 RORC AXIN2 PDE7A MAST4 KIAA1671 PAFAH2 HLA-DPB1 PLCL2 PDE4DIP PCNX2 KLRB1 NDE1 BCL9L TMEM63A LYRM4 EPPK1 ENPP5 SIAH3 SSBP3 SNED1 ZNF224 S100PBP STARD9 INPP4A AMIGO1 KLRK1 CYTH1 IL7R ZNF831 EIF4B TTN CUBN NFATC2 NHS RHOH ATM VSIG1 ARRDC3 GLG1 RBMS3 RIPOR2 JAKMIP2 WDR89 AKTIP TRAF3IP3 RNF168 EPHB6 HEMK2 TNIK DSTYK ENC1 EEF1A1 LMBR1L MGAT4A CDKN1B ZNF559 PDGFD MYO3B CDR2 CYLD ABAT RMND5A KLHL28 TPK1 WDTC1 IFT52 ZNF69 C16orf54 RPL3 ZFP36L2 PZP FCRL6 BMPR2 RTL10 RNF216 ZNF792 TCP11L2 ELP1 CCDC191 PDE9A BTN3A1 TRAT1 CD3D FMNL3 ARHGEF6 KIAA1328 AASS STPG1 IGF1R CDC14A MMS19 NMT2 ITM2A FRMPD3 ATXN7L1 H4C5 KIF2A NLRC3 FCER1A ENO2 CNTNAP2 SOX4 ZBTB4 OXNAD1 SLC16A10 POU6F1 SNRK CTDSP2 LDHB GCSAM ICAM2 NFRKB P2RY10 IL24 GPR183 FAM171A1 SPTAN1 ATG16L1 KLHL6 PCSK7 LBH PAIP2B ADGRG1 PRKACB SDCCAG8 NBR1 GPR174 ZNF10 KBTBD3 DRC2 LRIG1 DNAJB1 DUSP2 RPS14 CASK GDF11 CNST SETD1B FAM117A PLCL1 NIBAN3 KCNH8 ZEB1 EPHX1 EPHX2 MORC2 MPZL3 PLAG1 UPF3A CCDC102B CREBL2 DLG5 ETS1 NELL2 DOCK10 GPR15 PLCG1 TGFBR3 SH3KBP1 KLRG1 TNFAIP8 ADAM23 CLEC2D ARHGAP35 ALS2CL SENP5 MARF1 CD96 NHERF1 CFAP36 RFX3 PRKCH TATDN2 FOXP1 BCOR ZNF600 DCAF5 CNPY4 TMEM116 TTC39B HSD17B11 CD247 DHRS1 ITPKB ZMAT4 TTC39C WDR82 LCLAT1 SENP7 DPEP2 CTCF PGAP2 ALPK2 CD226 RNF144A EZH1 TLE2 CTC1 CHI3L2 BORCS5 MRTFB ELAPOR2 PPOX HVCN1 TPCN1 CLMB UXS1 LGALS2 AKAP7 BTN3A2 NFATC3 HABP4 CD1E TMEM71 KIAA0753 SLFN5 WNT7A RPA1 RFTN1 CHN1 ZNF683 DIP2C THEM4 RPLP2 TCF7 CAMK4 ICA1L ZDHHC11B RASSF1 MYOM2 WDR7 TAMM41 LAT FCER2 SIRPG GPA33 ESYT2 NMUR1 ABLIM1 TBC1D4 TPP2 LMLN SUSD3 RNF113A STK38 IL23A RFFL ZNF609 GNB5 EVL CAMK2G STYX ZNF512 PTPN4 SLC29A2 PGM2L1 PLAAT4 GAL3ST4 PASK MXRA7 ERP27 MTERF4 RAB19 GIT2 SCAI SLC38A1 BCL11B KRABD4 CCL5 FAM111A ORAI1 KLHL3 DNAH6 LCK C1orf174 ESYT1 PKIA GLIPR1 BICRAL PLEKHA1 PHC3 ZNF563 CD6 TMEM204 SEC14L2 XPNPEP3 CARNS1 PTCH1 MTUS1 SPOP HRK MAP4K4 EXPH5 NFYA FGFBP2 WIPF1 DGKA KLHL24 ARHGAP25 HGSNAT POLB DNASE1L3 BCR PRKCQ TOP2B NCR1 SNX29 CSGALNACT1 PHF12 HERC1 VIPR1 RBL2 DTX3 JAML ZNF641 ANKRD44 NAA40 ABCD2 ZNF506 SLC25A45 MAN1C1 MYH11 DNAI2 SUMF2 SUCLG2 H4C16 ZNF589 LY9 ABHD17A ZBTB20 DHRS3 AK5 TGFBR1 NCK1 DENND2D MPP7 P2RY8 HEATR5B SSBP2 ZNF652 KLHDC1 ZBTB40 VRK3 ENHO ARHGAP15 FCGBP CCM2 ZNF28 TRIM32 EDAR HSPA8 ZNF184 NHSL2 UBXN7 DEPDC7 GSTM2 AGFG2 TMEM45B LEF1 KDM7A SPOCK2 FBXL20 EIF3L CD160 CCL3L3 UTRN ZNF160 SKAP1 RCAN3 ZNF329 RAP2B PACS1 ZBTB25 CLEC4C LPIN2 AXL GSTM3 A2M RAB37 FHL1 ZMYND11 STN1 RAB5B NPAT NR3C2 KAT7 DNMT3A LPXN TKTL1 ENOSF1 TRABD2A PRKN PRKCA TBC1D19 ABCG1 NPRL2 PCMTD2 BBS2 NIPAL3 SLC4A10 ARRDC2 CDHR3 EEA1 IL36A ANXA2R CDK5RAP1 NOG FAM153A ZNF44 KDM5B NAP1L2 CLEC4F ACAD10 ZNF136 SPINK2 GABPB2 ZNF549 TIGIT SYNRG SP4 LDLRAP1 KRT72 ZNF808 GRAP2 CEP78 GZMK SRPK2 MBNL1 R3HDM2 TAGAP WDPCP ETV3 HIVEP2 FCMR HLA-DMB FYN ZNF862 CD3G TBX21 S1PR2 MAPRE2 ZNF568 HERPUD2 INPP4B IKZF2 SYNE1 NCR3 ARHGAP32 SORBS3 IL16 GIMAP2 MYO9A SGSM1 TARBP1 ABCB1 ADGRE3 BBS9 LGR6 PTPRK NPIPB4 NR1D2 CERKL FAM117B KLHL32 DOCK9 ANKH SPICE1 DDHD2
Column: 12879_2025_11957_MOESM1_ESM.xlsx-S6d_genes-Unnamed_72

Genes (637): ERP27 SKAP1 SENP5 RORC AMY2B TRAP1 MAP4K4 RFFL BCOR RNF168 BTN3A1 GATA3 FCMR ABHD17A KRABD4 STK38 ADAM23 TESPA1 SPOP PCNX2 CAT EDAR CMKLR1 ZNF506 OXNAD1 ACAD10 ZNF14 FGF9 LGALS2 ARRDC2 ADGRG1 CD96 ZNF568 IGF1R GSTM3 LDLRAP1 PCSK7 SYNRG ZNF184 EIF3L PAFAH2 PPOX DSC1 FHL1 FAM153A MAPRE2 KIAA0319L TMEM52B ZNF808 AGFG2 GPR174 RPL3 WIPF1 GLG1 ZMYM1 FHIT PTP4A1 P2RY8 SUPT3H H4C5 ZNF512 CLMB SLC25A45 CCDC102B DNAJB1 PGM2L1 LMBR1L ZNF652 SLC16A10 PBXIP1 DDHD2 TLE2 ATXN7L1 BBS9 CD226 PLCG1 STAT5B MLLT3 ATM KIF21A AMIGO1 KAT7 CDR2 HGSNAT PLAG1 RBMS3 JOSD1 FYN STARD9 PRKCQ PDE4DIP TAGAP SNX29 BBS2 SIAH3 AAK1 TAMM41 TRAF3IP3 TSEN54 ZNF641 BCL9L CDHR3 PRSS23 AKAP7 ARL4C KLHL6 AK5 DUSP2 CLNK SMYD4 CAMK2G KLRB1 RAB5B ETS1 RFX3 LGR6 CASP8AP2 SH3YL1 DHRS1 NCR1 DZIP3 TET1 TC2N CCL5 ETV3 WNT7A DENND2D TKTL1 UTRN TMEM116 IL36A THEM4 MFHAS1 IFT52 FMNL3 SUSD3 DNMT3A PYHIN1 LBH TMEM45B WDR7 KIAA1328 JAKMIP2 MARF1 MYOM2 RPA1 ARHGAP10 GDF11 TNRC6C CRLF3 CREB1 KRT72 ZNF600 SIRPG SLC7A6 NFATC2 AASS FAM111A IL7R PRKCH S1PR1 IL24 SSBP2 MYH11 ELAPOR2 DEPDC7 NMT2 TRABD2A TMEM245 BCR CTC1 CDC14B SMAD7 NR3C2 NOG FOXP1 KAT6B CNTNAP2 PCMTD2 PDE7A AKTIP INPP4B ZNF160 RTL10 TBC1D19 SCML4 FCER1A KLHL28 CD6 TNIK ORAI1 ESYT1 TARBP1 TTN NLRC3 RNF144A TGFBR1 KLHL32 HERC1 EEIG1 ZNF563 UBASH3A INPP4A NMUR1 LRP6 KLHL3 CYLD SRPK2 CARNS1 LAT CCDC191 BTN3A3 CFAP36 POU6F1 ZC3H6 LRIG1 ZNF616 MGAT4A ID3 CERKL CDKN1B EXPH5 ZNF862 ZNF266 GIPR CTDSP2 ZNF609 RPS14 TRERF1 AXIN2 A2M RCAN3 CD247 EEA1 ZBTB25 EZH1 BMPR2 CCM2 ARHGAP35 CD3G GPA33 TBX21 HSPA8 MRTFB ZNF69 BCAS3 PASK ZNF91 PLXDC1 GIMAP2 EFHC2 C1orf174 ALS2CL ESYT2 C11orf65 TENM1 PACS1 ABCD2 SAMD3 TASP1 MORN3 ZMYND11 CACNA2D3 PHF12 PTPRK NELL2 NFRKB R3HDM2 NPRL2 CRKL EPB41 CTDSPL2 NAP1L2 GZMK LPIN2 CRY1 CYTH1 SUMF2 DGKA LCLAT1 USP53 KCNH8 NDRG2 MAML2 NSG1 KIAA0753 STN1 ABLIM1 TRIM32 PRKCA AXL LYRM4 BORCS5 KIF22 CUBN CD3E SPNS3 NDRG3 CD160 LY9 TIGIT RIPOR2 WDPCP BCL2 MIDEAS LRBA PLAAT4 ICA1L NFYA GRAP2 P2RY10 DNASE1L3 HEATR5B HRK CHMP7 ENPP5 MLLT6 LEF1 ARHGEF6 NR1D2 FAM117B ADD3 OCIAD2 KLHL22 SLA2 WDR89 TBC1D4 DLG5 LIMA1 PLCL1 TTC39C MACF1 PZP ENO2 IL23A ZNF721 POLB DNAI2 PKIA JAML VRK3 NHSL2 NEFL NHERF1 ABAT ZBTB20 PHLDB1 KLF3 ZDHHC11B CD8B HVCN1 EIF4B TMEM204 ARHGAP32 CD4 CEP78 ZNF136 ZNF831 SH3KBP1 TTC39B TOP2B ADGRE3 TPCN1 PGAP2 CD3D TMEM131L KRT73 KLHL24 IL16 ELAPOR1 MFGE8 ZNF44 GPR15 CASK ZNF589 LYPD3 RASSF3 RHOH TCP11L2 RPLP2 RMND5A B3GNT7 PTCH1 ZEB1 EPHX2 GPR183 ZNF8 ACCS TNFAIP8 MMS19 SPICE1 EPHX1 RBL2 WDR82 DSTYK PRKN TATDN2 SH2D1A MYO9A ST18 PUM1 PLEKHA1 CXCR4 PDGFD NIPAL3 NLRP1 CFAP20 ATG16L1 MACROD2 GPRASP1 ZBTB4 TRAT1 VAMP2 ALDOC UCP2 ZFP36L2 SPTBN1 ZNF329 CHI3L2 FAM117A ALPK2 CDK5RAP1 CAMK4 SENP7 ANXA2R FCRL6 PHC3 LMLN FYB1 SGSM1 CD52 STYX DOCK9 GNB5 DHRS3 SYNE1 ZNF10 ZNF224 CD200R1 ADHFE1 GLIPR1 SLC38A1 ENC1 MPP7 KRT2 XPNPEP3 IKZF2 MBNL1 BIN2 NKD1 NPIPB4 SDCCAG8 SPINK2 HIVEP2 MAST4 UBXN7 DNAH6 RNF216 PTPN4 NFATC3 EVL ELP1 RAB19 ZNF28 AQP3 HLA-DMB LEPROTL1 ANKH EPPK1 C16orf54 BICRAL TCF7 COL19A1 SETD1B KLRK1 SEPTIN6 TMEM63A GIT2 PIGL MORC2 SMYD3 ITGA4 ARHGAP15 DOCK10 YPEL5 CTCF RASSF1 ZNF420 HPCAL4 ZMAT4 TPP2 ZNF683 KBTBD3 CSGALNACT1 NRCAM DCAF5 RAB37 SCAI FCER2 ARHGAP25 LPXN RETREG1 CREBL2 NCALD PLCL2 HABP4 CLEC2D VIPR1 KDM3A CDC14A CALM1 TPK1 KIAA1671 ZNF792 DPH6 BTN3A2 ZNF827 HEMK2 PAIP2B SORBS3 LIX1L NHS NIBAN3 ZMYM3 SSBP3 LCK EEF1A1 TMEM71 RAP2B ZNF559 SOX4 GCSAM STPG1 WDTC1 NCK1 RGS10 JAK1 NDE1 ZNF549 EPHB6 KLRG1 CCL3L3 PCSK5 ARHGAP9 BCL11B MTERF4 CLEC4C MTUS1 MT1F KDM7A SORL1 CCDC141 HSD17B11 LDHB UTS2 ICAM2 SFI1 PDE9A CNST CLEC4F ENOSF1 HERPUD2 ABCB1 RNF125 GPC3 RFTN1 NPAT QARS1 DPEP2 UXS1 LRRN3 GAL3ST4 CD1E RNASEL PRMT2 RNF113A SLC4A10 SNED1 CNPY4 SUCLG2 ITM2A SNRK NBR1 KDM5B FAM171A1 FCGBP CHN1 HLA-DPB1 ZBTB40 S1PR2 FGFBP2 TGFBR3 CD1C FBXL20 VSIG1 DIP2C SEC14L2 DBP KLF12 SP4 ABCG1 KIF2A ITPKB S100PBP SPTAN1 CD5 ITGB7 MXRA7 UPF3A TSNAX SPOCK2 ARRDC3 HYKK EPHA4 ENHO IFT172 MPZL3 NCR3 PHLDB2 GABPB2 ANKRD44 GCNT4 MAN1C1 DPP4 DRC2 PRKACB SLFN5 FRMPD3 ERBB2 MYO3B NAA40 KLHDC1 DTX3 GSTM2 CD40LG LRRC8D SLC29A2
Column: 12879_2025_11957_MOESM1_ESM.xlsx-S6d_genes-Unnamed_73

Genes (450): LMAN1 CTLA4 CYSTM1 CD180 APOO CCDC117 SLC7A5 MMP12 GCA PTAFR CYRIB FTL CDC25C CENPU KDELR1 CTNNA1 PCBD1 NLRC4 FKBP2 CD163 SETD7 ADM SMPDL3A LILRB4 PPP4R1 GMNN HDGFL3 KCNJ2 TPST2 HSD11B1 NTAQ1 PMVK FADS1 TMEM167A UBE2J1 SYT11 CFLAR PLPP2 BTG3 RAB32 PTTG1 HMGB3 PVR MRAS KIAA1549L IQGAP1 KNSTRN TLR8 GCKR LEMD1 SETBP1 UBASH3B MYDGF ACOX2 PAX8 YIPF1 KRT7 SEC14L1 SIAE CSF2RB SLC26A4 TAF4B IL10 RNASE2 TMEM45A SMIM10 PPIB TP53I3 SEC11C GLDC TROAP NFKBIA UCHL1 DERA S100A9 SLC12A8 TRIM10 ACTR3 PRDX1 RNF144B CPD PAPSS1 TEC CFAP54 ELL3 KRAS LDLR SLC31A1 SLC16A9 C1QB LILRA5 BUB1 RHAG SLC25A24 MAN1A1 PLOD1 SDF2L1 XRN2 MAP3K8 LILRA1 TXNDC5 DNM1L PGK1 C1QC CISD2 SDC4 SLAMF8 BMAL2 MAD2L2 BLM HSCB ANKRD28 SFMBT2 HSP90AB1 FBXO5 LILRA6 P4HB ADGRE1 CENPF HRH2 KCNN3 ARPC5L EZH2 SLC39A14 MAGT1 DRAM1 GZMB MLEC SLPI KIF14 FPR1 DLC1 BCAT1 SOCS6 P4HA1 CRYBB1 ALG8 CPT1A GTSE1 GGH S100A8 PLIN3 HMOX1 MZB1 DSC2 GMPPA PGA5 RAB27A UFD1 FGFRL1 SURF4 CASP5 LPCAT3 COPB2 HPRT1 STEAP4 TALDO1 NDUFV2 FKBP1A CACYBP FERRY3 SSR3 UGCG EBNA1BP2 FAM184A GTF3C4 STX1A DUSP3 CDKN2D SLC39A1 LAIR2 STT3A CRELD2 H1-2 NTSR1 SLC27A2 MUCL1 MCTP2 DNAJC3 PDIA5 ALDH18A1 ENPP2 CHEK2 ASB15 MRPS16 DTNBP1 MTCL1 KNL1 POU5F1 JAK3 KIF3B TSHZ3 ASNS CD63 GDE1 ADAMDEC1 TSLIG3A PTMS RTCA VAV1 FAS SCD SAP30 WSB2 RGS13 SERPINB1 C4orf46 ZDHHC9 HSPA1A C1GALT1C1 CLIC2 LAG3 ASPM DDOST SAMD15 LRP8 BCL6 FCRL4 EBI3 PTPN1 GOLIM4 CENPW PHTF1 ATP6V1A RFC2 PLIN2 GSDMA TMPRSS15 ELMO2 CALU GLUL CADM1 LY96 PIM1 VWA5A SELENOS PRR11 FABP5 RPN2 RFC5 MTHFD2 TIFA HPGD SLCO4A1 PRDX4 MPV17L TOP2A HYOU1 MS4A4A MPDU1 SIGLEC10 C1QA SIL1 RAB13 AQP9 SLC39A8 RGS9 TMEM176B TPI1 HSP90AA1 CEP15 PTPN2 ETFDH TNFAIP6 NARF PRC1 SH3PXD2B SPCS3 SHCBP1 UBE2D3 F2R PDIA4 BATF GLUD1 ATPSCKMT FAM114A1 LYSMD4 LMNB1 ACP2 PRDX5 CKAP2L LILRB1 NT5DC2 YARS1 CD163L1 HSP90B1 AP1S1 GPRIN3 FPR2 GABPB1 GM2A CENPE KIR2DL4 FURIN KIF20A NUSAP1 VNN1 TPMT P4HA2 COL24A1 CYP19A1 MARCO CHST2 SNX18 PIR TMT1B TNFRSF9 ITGB1BP2 TNIP2 CA1 ARHGAP42 ANKRD50 ITGA9 NPL LPL SPATA6 CTSB CTSL TYRO3 VDAC1 FKBP4 USB1 CR1 MT1H PPM1N LUZP1 DNAAF1 MPO MTDH SEC24D PPP1R17 P2RY1 MYBL2 ENO1 MTHFD1L TXNL1 DIAPH3 PSMD14 EPOP TUBG1 THAP2 SCN9A LRRC59 PSPH FCER1G SLC30A1 FCGR3A ELL2 TNIP1 POFUT1 RAB29 CCL23 DYNLT5 VCAM1 CANX SCCPDH FLOT1 MAPK11 IL6 SLC2A6 CEACAM4 S100A3 STK3 HSD17B12 ETFA B4GALT5 TP53INP1 DHCR24 ADGRG3 ETS2 RRBP1 HDLBP GTF3C6 ANXA2 RIMBP2 SHLD3 STEAP3 GYG1 JPT1 LGALS1 CENPN TRAM2 GPR84 DPAGT1 STOM KDSR MGST1 PIK3AP1 MORN2 CETP S100P LARP1B TNIP3 DERL3 MT1G PRDM1 ACKR3 SULT1B1 SLC2A5 LDHA MAOA AURKB STIP1 NUS1 SLAMF7 PGD FAM89A ZNRF1 CDK2 AIMP2 TM6SF1 UGP2 AARS1 PSMD1 PPP1R3B SQLE NDFIP2 STING1 GTF3C3 ACP3 NAA38 AK4 PDIA6 GINS3 TRIM72 ALDH1B1 CFI RCAN2 KREMEN1 CA12 IDH1 SBNO2 ETV5 B9D1 GALNT1 HSPD1 HAMP PSMB6 SLC1A3 TUBA1C ACOXL IL21 PTPN11 IFI27L2 XBP1 ARFGAP3 HSPA5 LDLRAD3 GLA YBX1
Column: 12879_2025_11957_MOESM1_ESM.xlsx-S6f_genes-Unnamed_1

Genes (451): LDHA PDIA5 P4HA2 RPN2 TNFRSF9 PTAFR HRH2 LUZP1 TYRO3 ELMO2 TXNDC5 DERA TMEM45A HSD11B1 PAX8 UGCG RFC5 ITGA9 STX1A NT5DC2 VWA5A LY96 GLA FGFRL1 TRAM2 FCRL4 PRDX5 PGD CDK2 CD163L1 STK3 KIR2DL4 IL21 MYBL2 CCDC117 EPOP LAIR2 SIAE SBNO2 SDF2L1 ACP3 NUS1 PLPP2 MTCL1 PSMD1 ALDH18A1 CRELD2 SULT1B1 P4HB MRPS16 SLC30A1 PRC1 ATPSCKMT SMIM10 VNN1 TRIM10 KRT7 PVR RHAG ACKR3 CTSB S100A9 DYNLT5 HMGB3 RAB13 MRAS PDIA6 MTHFD1L BATF TNIP1 PPP1R17 MCTP2 CEACAM4 SLC16A9 HSPD1 BCAT1 EBNA1BP2 GCKR GINS3 COPB2 B9D1 RGS9 CHST2 NUSAP1 LMNB1 JPT1 PRR11 TMEM176B SEC14L1 GTSE1 C1QC ARPC5L MAD2L2 MLEC GTF3C4 HSP90AA1 RRBP1 MAOA SIL1 MPV17L LAG3 DHCR24 ELL3 ENO1 RIMBP2 NDFIP2 HAMP SLC39A1 HSPA5 MARCO KDELR1 FAS CYSTM1 SNX18 TEC ETS2 SLC2A6 SOCS6 GOLIM4 KIF20A ATP6V1A UBE2D3 FBXO5 VCAM1 STOM CENPF LILRB4 POFUT1 SIGLEC10 IFI27L2 MZB1 KCNN3 BLM CALU WSB2 SPCS3 RAB27A TUBG1 FKBP1A STING1 NFKBIA ANKRD50 LILRA5 ETV5 LRP8 LGALS1 CACYBP GMNN LPCAT3 TAF4B NTSR1 MT1H MTDH PRDM1 CISD2 PIK3AP1 RFC2 LDLR UBE2J1 SLC7A5 PTPN1 PGK1 CD63 C1QA SAP30 MAN1A1 PLIN3 HSP90AB1 PPM1N F2R SCD SHLD3 ARHGAP42 MAPK11 CDKN2D USB1 GPRIN3 C4orf46 CDC25C SHCBP1 SLC1A3 HPRT1 TIFA FKBP2 PIM1 PLOD1 TLR8 CR1 RGS13 MAGT1 TXNL1 ARFGAP3 SELENOS PRDX4 CPT1A AURKB RAB32 PMVK SLC25A24 PAPSS1 THAP2 SLCO4A1 FADS1 MT1G BMAL2 SMPDL3A KIAA1549L ADM NARF RAB29 BTG3 PPP4R1 LEMD1 KREMEN1 NAA38 P4HA1 ACTR3 CENPU CENPN CYP19A1 KRAS ADGRG3 LILRA1 STEAP4 CEP15 DNM1L SFMBT2 ASB15 CKAP2L CD180 GM2A TUBA1C TMT1B SLC2A5 TMPRSS15 TNFAIP6 MPDU1 PGA5 CENPE CETP CTNNA1 ALG8 DTNBP1 S100A8 CFI MGST1 HDLBP DNAJC3 GLUD1 SETBP1 MYDGF HSD17B12 TALDO1 SYT11 FAM184A TNIP2 BCL6 RCAN2 GMPPA PTTG1 CANX ASPM PTPN2 UBASH3B TSHZ3 S100A3 CFLAR LARP1B CD163 SDC4 CADM1 AQP9 TPI1 TMEM167A SEC11C MAP3K8 MMP12 KIF3B CFAP54 ADGRE1 AIMP2 AARS1 NLRC4 DUSP3 TROAP BUB1 HMOX1 YIPF1 SLC27A2 SCCPDH NDUFV2 SEC24D VAV1 APOO CTLA4 YARS1 SETD7 FPR2 YBX1 ETFA DDOST LYSMD4 TPMT KIF14 ZNRF1 GALNT1 SURF4 CYRIB FURIN STT3A PTMS DIAPH3 TPST2 FPR1 TSLIG3A RTCA PRDX1 GABPB1 SLAMF7 CA1 SERPINB1 SLC12A8 FAM89A ANKRD28 STIP1 FLOT1 SH3PXD2B MS4A4A FCER1G HPGD SLC31A1 IL6 COL24A1 ASNS MPO EBI3 DPAGT1 CA12 XRN2 FTL SLPI PIR HDGFL3 PHTF1 ENPP2 SSR3 ADAMDEC1 GYG1 HSCB GGH ACOX2 EZH2 UFD1 LRRC59 KNSTRN IQGAP1 SLC39A8 CCL23 GSDMA TP53I3 RNF144B FCGR3A PPP1R3B RNASE2 CPD POU5F1 NTAQ1 TNIP3 C1GALT1C1 SPATA6 ACOXL GDE1 DLC1 MORN2 CTSL PCBD1 PSMD14 HSPA1A HYOU1 SLC26A4 CHEK2 DNAAF1 SLAMF8 CENPW TP53INP1 KDSR IDH1 AP1S1 PDIA4 PSMB6 SAMD15 ELL2 PPIB NPL JAK3 GZMB ETFDH GLUL DSC2 PTPN11 IL10 FAM114A1 KCNJ2 LILRB1 MTHFD2 XBP1 SCN9A PSPH GTF3C3 KNL1 HSP90B1 PLIN2 DRAM1 S100P FABP5 GPR84 GTF3C6 LMAN1 DERL3 SQLE FERRY3 H1-2 UGP2 ALDH1B1 LILRA6 LPL MUCL1 CLIC2 ANXA2 TM6SF1 B4GALT5 GLDC ACP2 ITGB1BP2 TRIM72 STEAP3 UCHL1 ZDHHC9 SOD2 C1QB VDAC1 P2RY1 CASP5 AK4 CSF2RB LDLRAD3 SLC39A14 CRYBB1 TOP2A FKBP4 GCA
Column: 12879_2025_11957_MOESM1_ESM.xlsx-S6f_genes-Unnamed_2

Genes (339): RNF152 LEPROTL1 DOCK8 BTN2A2 ZNF331 FGF9 OASL ARHGAP12 IFI44 FCER1A SIMC1 ARHGAP25 CASK CD5 PIWIL2 EXPH5 PLEKHA2 ZNF10 ZNF175 PHF1 FLT3LG RUFY4 HEMK2 NBPF12 LYPD3 AMIGO1 ARRDC5 DRC2 RBM5 FBXW4 POU6F1 TMEM45B EIF2AK2 NBPF15 ENHO HABP4 NFKBID DUSP14 NMT2 HHAT ZNF264 SIK3 AXIN2 SESN3 LY9 TMEM154 MAN1C1 SLC4A10 FAM117B DNASE1L3 DTX4 EPHA4 FCMR ODF2L ABLIM1 IPCEF1 PRPF38B EPHX1 AVPI1 ZNF33A SNRK FAM222B ZBTB20 CDHR3 LRRN3 MX1 ACACB GRM3 ANKRD44 ZNF547 ARMCX4 CHGB ENAH FLNB BTN2A1 FBXL16 UTRN KRT73 PBXIP1 SORL1 N4BP3 ADAM23 CRTC1 FANK1 ZNF75D TAMALIN S1PR1 PCBP3 GFPT2 IL24 IFI44L DSC1 WHRN TTPAL TMOD2 SULT2B1 OCM ZNF667 OBSCN CDC14B FAM78A ANKH TNFSF4 GSTM2 TIFAB PDK3 ZBTB18 ATP1B1 SEC14L2 P3H2 IL16 DOP1A NAB2 TMEM268 DUSP2 KCNQ1 MTR NR4A1 FAM153A TC2N NIPAL3 GPM6A IFI6 CDKN1B GTPBP1 AAK1 FBXL20 SLC22A5 YPEL4 RPRD2 NELL2 SLC16A10 PPFIBP1 EPHB6 CD40LG ZNF44 HSH2D NR4A3 DKK3 AXL CLNK KIF17 KIF2A CMPK2 NLRP1 RSAD2 ZNF285 PCSK7 TESPA1 HERC6 SLFN5 TNKS PON2 PCNX2 OR52N4 ZNF441 PML IFIT3 BCL11B NOG GIMAP2 ZNF234 CASS4 PLD4 ZFP36L2 FAM8A1 RTL10 NR1D2 TGFBR1 PLEKHH2 AKTIP GANC SEMA4C ZNF540 ZNF609 INPP4A VAMP2 SIGLEC1 FBXL17 ZNF442 STK38 LDLRAD4 ABCG1 NLRC3 SYCP3 ADAM29 FXYD7 SPON1 CLEC2D EPHB1 ZNF112 KDF1 LTK BICRAL IL7R TRAT1 HERC3 BEND2 ZNF223 SPEF2 N4BP2L1 EPHA1 ABCD2 CCR6 MBTD1 XAF1 FNBP1 HSPBAP1 ATXN7L1 ZNF415 GPR18 ENKUR GAREM1 PHLDB3 TPCN1 BTG2 NFRKB RBM6 USP36 VIPR1 CRLF3 NT5E CXCR4 SAMD4A FCGBP ARL4C POGZ NR3C2 ITPKB DIPK1A CCR4 CDR2 SLC40A1 SMAD4 BCL9L IFIT1 LRRC8D NRCAM MACROD2 CCL8 MX2 MAP3K7CL PZP RFX7 ISG15 EZH1 GRAP2 NPAT TMEM63A SAMD4B TGIF2 TNFSF14 ZNF235 CCM2 TMEM204 MAP4K2 HLA-DMB PIK3R1 ELAPOR2 KDM2B KCNH8 TJP3 PDE7A CNST CERK NKD1 LDLRAP1 CREM FAM117A JADE2 JUNB LSR EFHC2 AQP3 LBH ZNF823 ZNF683 GPR183 AASS KLF12 OAS3 SETD1B TGFB1 LRRC32 CHD6 IL2 EPHX2 RABGAP1L MORN3 BTN3A1 RBM38 TDRD3 DDX60 RASSF1 IFIT2 EEIG1 EGR3 ZNF677 SC5D RFX3 GCNT4 TTC39C SH3RF2 CD6 SERINC5 SSBP2 A2M KLF2 USP18 TRAF3IP3 CABP5 CYTH1 CAMK2G ZNF563 WNT7A ZDHHC11B PROCR HLF TMEM245 ANKZF1 TAGAP TRIM32 ERP27 NR4A2 ARRDC2 ZNF33B KLHL3 IGIP GRIN2C GATAD2B ERCC5 SCML4 PHF12 CLEC4C MECP2 ZC3H6 STK4 P2RY8 AKT3
Column: 12879_2025_11957_MOESM1_ESM.xlsx-S6f_genes-Unnamed_72; 12879_2025_11957_MOESM1_ESM.xlsx-S6f_genes-Unnamed_73

Genes (68): RIMBP2 MT1H SLPI SELENOS PPM1N CTSL ELL2 TNIP2 CCR9 DRAM1 GCKR SMPDL3A COL24A1 AK4 MRAS RAB13 HAMP EBI3 ZNRF1 ASB15 UGCG SIGLEC10 CASP5 DERL3 JAK3 SLCO4A1 SLC2A5 HSD17B12 ITGB8 TRNP1 SLC26A4 CKAP4 KCNN3 CA1 ADGRE1 FGFRL1 ANKRD28 BATF ADM ASAP3 B4GALT5 SQLE KRT7 HMOX1 ENPP2 UBASH3B SLC39A8 NAV1 SLC2A6 CSF2RB TNIP1 SH3PXD2B P2RY1 SPATA6 TAF4B UBE2J1 HDGFL3 FKBP2 FUT4 LDLRAD3 SEC14L1 RRBP1 UCHL1 MZB1 TP53INP1 HSP90B1 SGMS2 PTPN1
Column: 12879_2025_11957_MOESM1_ESM.xlsx-S6g_genes-Unnamed_1

Genes (69): CA1 SOD2 SEC14L1 LDLRAD3 TNIP2 SLPI SLCO4A1 ANKRD28 CSF2RB UBE2J1 RIMBP2 TAF4B ASAP3 SLC2A5 ADGRE1 HMOX1 PPM1N ELL2 KRT7 EBI3 UCHL1 FKBP2 SIGLEC10 SLC39A8 MZB1 RAB13 ITGB8 ENPP2 UBASH3B BATF COL24A1 FUT4 NAV1 PTPN1 SMPDL3A MRAS HSD17B12 SLC2A6 DERL3 JAK3 AK4 P2RY1 ASB15 CCR9 SH3PXD2B HAMP KCNN3 CKAP4 B4GALT5 TNIP1 DRAM1 GCKR HDGFL3 SGMS2 UGCG ZNRF1 SPATA6 SLC26A4 HSP90B1 FGFRL1 ADM MT1H TRNP1 TP53INP1 CASP5 SELENOS RRBP1 SQLE CTSL
Column: 12879_2025_11957_MOESM1_ESM.xlsx-S6g_genes-Unnamed_2

Genes (7): GRAP2 CCL8 CD207 CD40LG ZNF683 GIMAP2 TBX21
Column: 12879_2025_11957_MOESM1_ESM.xlsx-S6g_genes-Unnamed_72; 12879_2025_11957_MOESM1_ESM.xlsx-S6g_genes-Unnamed_73

Paper: PMC12590845 (part 3 of 4)
